Gene lists read by software from the paper's tables and supplementary files (Rummagene). Names were converted to human gene symbols, whatever the organism studied; row order is not kept.

Genes (9): ERBB2 FOLH1 KDR MUC1 CD274 GPC2 TNFRSF17 CD38 CD33
Column: biomolecules-11-00238.nxml--Target

Paper: PMC7914546
